Paper: PMC7982423 (part 2 of 2)
Gene lists read by software from the paper's tables and supplementary files (Rummagene). Names were converted to human gene symbols, whatever the organism studied; row order is not kept.

Column: Data_Sheet_3.XLSX-All_1_5-fold_p_0_05-Protein_Name
Caption: BirATg cells, respectively, in order to distinguish specific p110δ-interactors from background proteins (Figure 5A; **Supplementary Datasheet 3**)  Click here for additional data file
Genes (141): HSPA8, BPGM, TMED10, FKBP5, PRKAG1, PARK7, CAMK2B, DNAJA2, HNRNPAB, HACD3, KRIT1, IRS2, RPL24, SRSF1, ANP32A, STIP1, EIF3D, ADSL, RPL30, VARS1, MDH1, YWHAB, SH3KBP1, CD5, RPL26, MSN, RPL6, RPSA, PSME2, STK26, RPL14, CDC42, SEPHS2, PPME1, SNRPC, FXR1, SRP72, VAV1, CDK17, SHMT1, PPM1G, CACYBP, BIN2, GIMAP4, UGGT1, NME1, PHGDH, ATP2A2, PRKCSH, TOMM70, CD47, DMAC2L, DIAPH2, OTULINL, NACA, GOT1, ISG15, ATP1A1, RIPOR2, PRKACA, GRB2, ABT1, RPL8, PPIB, GSTP1, MSH6, PIDD1, LTA4H, LRRC47, ARHGAP15, STK10, SRSF6, SOD2, UBE2N, HSPA4, CDS2, LDHA, HSP90AB1, GIMAP1, CSK, MAPRE1, STAT6, SUGT1, YWHAZ, UBASH3A, RACK1, CBL, QDPR, TES, ARF5, COPS2, PRPS2, PPIA, SRSF2, RPL34, MTAP, P4HB, GAB3, PRPSAP2, PRDX2, ENO1, EBP, EML4, WAS, CAP1, PTPN11, GLO1, CEP152, PACS1, DDX39A, TFG, IMPA1, YWHAG, SNRNP70, PRDX6, ATP5ME, FKBP4, U2AF2, MAGOH, SRSF5, SPCS3, ARHGAP45, ILKAP, TMX1, PRDX1, PTPRZ1, TMED2, HSP90AA1, USP5, TRAT1, RAB11B, LDHB, CELSR2, CDC37, AKR1B1, RPL10A, HNRNPD, DGKA, FARSB, PAK2, EEF2

Column: Data_Sheet_3.XLSX-Ttest_p110dunstim_vs_ctrlstim-Protein_name; Data_Sheet_3.XLSX-Ttest_p110dstim_vs_p110dunstim-Protein_name
Caption: BirATg cells, respectively, in order to distinguish specific p110δ-interactors from background proteins (Figure 5A; **Supplementary Datasheet 3**)  Click here for additional data file
Genes (1904): MBTD1, CCAR1, DCTN1, PLBD1, ACP1, IL16, EIF3A, DDB1, RPN2, LSM14A, EIF3K, CNDP2, YWHAH, TAF15, PNKP, SSR1, GSTP1, PLPBP, TMED10, ARPC1B, MRE11, SREK1IP1, DIAPH1, SYNJ1, CLTA, PRRC2A, NPEPPS, TGM1, GIMAP8, DNAJC8, NUP98, BUB3, RIOX2, SIN3A, MLEC, GPD2, CNOT3, BCKDHA, LRRC47, RALA, HAUS5, NOL12, RBFA, ACIN1, HSP90AA1, NSUN2, NUP210, AGFG2, GRB2, SIRT1, BLVRA, ADPRS, RPL37, ARF3, USP15, RPS25, GPKOW, COTL1, PPP6R1, CORO1A, XPO4, GANAB, AUP1, H1-1, ERCC1, PPP6C, MVP, MRI1, TTN, SNRPC, LCP1, ARF5, HNRNPL, SEC24C, NOL7, RPL22L1, MT-ND4, TAMM41, RPS23, GTF2I, IRGM, EPHX1, HSPA4, STIP1, H2BC26, LENG8, GTPBP3, DDX19B, SF3B1, LGALS9, CHTOP, IMPDH2, VARS2, SLC44A3, SYF2, SAFB, RAD23B, ETFB, CCT2, PRRC2C, SNRNP70, TP53BP1, PITRM1, DHRS4, TOP1, APBB1IP, PRPF40A, CTSS, USO1, DYNC1LI1, VASP, HSDL2, PSMC6, GZF1, WDR44, NDUFA7, PRKD2, HNRNPD, DHRS7B, NOVA2, RRP36, PSPH, SRP72, RRP9, HSPH1, SRI, RPL32, CAMK2D, P4HB, SAP30BP, FLOT2, CCT3, EHD4, PRKCQ, DENND4B, RPL7L1, ANKHD1, GMEB1, DDX18, FAM133B, VNN1, DNAJC9, GRPEL1, RPS27, ARPC3, SLX4, PPID, SF3A3, DNAJC7, EPB41L2, EXOSC9, LDHA, GPI, MOB3A, TIAL1, SUPT16H, ARCN1, DKC1, EIF4G1, KBTBD11, DLD, EXOC5, DYNC1H1, SNRPF, ARHGAP25, SF1, TAX1BP1, GSDMD, CDK2AP2, FLII, LSG1, PRDX2, PHB1, ALG10B, PGAM5, TCF7, UBASH3A, PRDX6, RCC2, ALDH4A1, RPL18, EIF4G3, PSMD11, ATP6V0C, RRP1B, RUVBL1, RAD21, EPS15L1, RHOC, SP110, CLASP2, AKR1A1, PYCARD, RIC8A, CRKL, CS, GOT2, PPIA, FIS1, AHCYL1, PRPF19, MLH1, H2AJ, RHOH, TIMM50, FABP5, PSMB8, SUGT1, PSMD1, MORF4L1, RCSD1, POLH, ATP5MJ, SNRPN, U2AF2, HNRNPH3, ZBTB11, WDR46, CFAP20, B4GALNT1, THOC1, RFX1, SART1, UBE2N, DAP3, PDK1, PDK3, HNRNPF, SUCLG2, SMARCD2, BROX, CEPT1, UCHL5, UPF1, SPTAN1, SNRPE, HK1, TRIP4, RSL1D1, PDGFB, ZBP1, CYRIB, POLR2G, ERFE, RBBP5, GRAP2, GATB, OGDH, SIRT7, TMEM14C, COG4, MYL6, PHF3, SH2D3C, ATXN2L, WWOX, RASA3, CPT2, ALDH6A1, MUC5B, UCKL1, RPL6, ATG13, HYOU1, HPRT1, ACTR2, EWSR1, SDR9C7, HMGB2, APEH, SLC25A22, GCDH, EIF4B, PRKDC, NKAP, MCM6, GDI2, HPCAL1, INTS1, ARPC1A, CHERP, SNW1, MTCH2, TRNT1, CYB5R3, PSMA5, RPL35, MTA2, TKT, NARS2, PCED1B, WAS, PPP1R12A, MT-ND2, EMC1, THEM6, SUMO1, NDUFS1, TBL1X, PDS5B, TOMM7, TRAPPC5, PRPS2, DIAPH2, NCKAP1L, UBA2, USP5, DOCK10, TIPRL, DLAT, MARK3, ANXA7, MRTO4, YTHDF3, ALYREF, PA2G4, RACK1, MTAP, SCAF4, S100A13, TMEM209, NME1, GNL3, GPD1L, PSME1, ATP5MG, ANXA6, RAD50, DDX17, THOC6, SAP18, VPS11, TARDBP, MADD, AHCY, SAP130, NHERF1, SAE1, COPS3, EIF3H, UBAC2, PPP1CA, LETMD1, GATAD2B, TCEA1, EIF3L, CPNE1, EPPK1, ENO1, PMPCB, IER3IP1, LTA4H, SPCS3, UQCRB, RPL28, WDR82, EFTUD2, MIDEAS, PPP2CB, HNRNPU, CLPX, AP3S1, GNL3L, FKBP5, ERAP1, SPTA1, AHSA1, MAP4, ACTN4, MRPS7, POLDIP3, CUL4B, NDUFB5, SMARCC2, RPS6, CDC37, TOLLIP, MMUT, BRD4, ZC3H14, NARS1, UCK1, PUF60, MGAM, CC2D1B, TRIM33, DDX47, UBE2I, H2AX, RPL3, BRD3, DAPL1, CORO1C, VPS33B, PLRG1, SP100, ARHGAP1, RAB5C, ELMO1, BIRC6, ARFGEF2, NPM3, ILF3, RPL5, DCAF13, IDH3G, FOXO3, HUWE1, ME2, ATP2A2, TCOF1, MRPS6, VDAC2, PSMD8, LMNB1, MRPL19, PEX11B, SBF1, UTP14A, DNAJC13, MCM5, NOLC1, XPOT, RPL17, SKP1, RPS9, GLUD1, EIF3F, DPP3, IDH3A, BCLAF1, RPL21, ACAT1, RPP30, PSMD5, FAM32A, GFUS, MLST8, SNAPC4, ATP5F1C, MTIF2, SAMHD1, CCT7, CYRIA, RASGRP2, IL4I1, MYO1G, SOD1, ABI1, RPLP2, GRK2, RIGI, DOCK11, KLHL7, TRA2B, NHP2, CCM2, RAB27A, NMT2, LARP1, CTDSP1, ARG1, CREBBP, ARHGEF2, PPM1G, ACAP2, EXOSC6, PABPC1, SRSF7, TAF2, RPSA, FTH1, ALDH2, TRMT61A, RBBP4, LRCH3, MPST, RPL30, PHF8, CDC5L, GNAS, NSD3, SND1, NUDT21, TOX4, FNBP1, TRAP1, STK4, PI4KA, RBM25, RPP40, DBT, CPSF6, RARS2, LMNB2, CWC22, SPCS2, RANBP1, SMARCE1, ALB, TRAM1, UBA3, MPP1, H2AC15, CAND1, TAF6, ACADS, CHD8, COG5, RBM39, IPO11, XRN2, BPIFA2, RTN4, PRPF31, RBM17, COPE, PSMC3, LRRC59, HNRNPA2B1, SNX2, TOMM34, YWHAZ, NUP58, NACA, IMMT, PGK1, CBX8, MTDH, PCBP1, C1orf35, GLMN, CUL3, LTF, GTF2B, PKM, PSMB1, COPS5, SDF2, ATXN10, RPS17, RRBP1, CSTF1, CISD3, PFKL, FIZ1, SRP54, IDH2, DHRS7, DDRGK1, EXOSC10, OAS3, SIN3B, ZNF784, MBNL1, PIP4K2A, LAMTOR2, COPB2, RIPOR2, PARP1, ZMAT2, PXN, DDX28, NFKB1, PAK2, CMTM6, EPC2, TUBB4B, ASAP1, PYCR2, TAF4, SEC16A, LAMTOR1, DDX3X, LUC7L2, CALR, FASN, ABLIM1, BOP1, MOGS, IRS2, ARHGAP30, BZW2, EXOC3, PDS5A, NCCRP1, HMGCL, HSD17B10, SMARCD1, RUNX1, FBL, HSD11B1, SARNP, TXNRD1, OGT, SSB, SUN2, STOM, DNAJB11, SNX12, TUSC3, CNOT1, CTBP2, RAB2A, DDX1, MPDU1, HNRNPA3, CAPN1, NRM, CARD6, NUP54, SELENOH, SFXN3, RBM14, ANKRD44, ARMC10, RASSF2, TUBA1B, ECH1, MTA3, MBD2, CLTC, PFN1, GSPT1, SMAP2, EXOC7, LIMD2, ACTR5, YKT6, MAP1S, HACD3, ARHGEF18, SURF4, GIMAP1, UGGT1, CPSF3, PSMB5, SUCLA2, SMC1A, ERH, RPS12, JUP, DDX21, GMFG, STAT1, UQCRC2, YME1L1, GPX4, GDI1, EIF4A1, METTL16, UBE2L3, PSIP1, DDX56, PDCD6IP, SDHA, ATP5MC2, CMPK1, SUB1, CPA4, CD5, SUPT5H, SH3BGRL3, MRPL21, OLA1, HSDL1, CD47, LRRFIP1, ADSL, SLC25A45, HECA, ARHGDIB, VAC14, DEK, NFS1, WDR12, MED23, PSPC1, LMNA, ZNF574, XPO7, PSMC2, ACTC1, ADAR, ANP32A, CBFB, FIG4, SHMT2, NFRKB, ATP5MF, VDAC1, ARHGAP15, RPS13, SNAPC2, GSR, NEK9, AKAP13, MARK2, YWHAE, RPL13A, HSPA9, CCNT1, GTF3C4, PHB2, TMPO, RNMT, FAM114A2, NCBP1, CD4, YEATS4, ALDOA, MYO18A, SELENOW, GSTZ1, PRKCH, ACSS1, THOP1, NDUFA13, BAG6, ATP5PB, PYGB, IAH1, SLC25A3, HDAC1, THADA, NXF1, MDH2, PDHA1, UBAP2L, CTPS1, RAB10, TCP1, ANXA1, HSD17B12, RUVBL2, EIF3G, SQOR, COL1A2, PSMB9, PKN1, UQCRQ, PARG, ACACB, PLEC, THY1, RAB6A, CELF2, EIF3D, KCMF1, CCDC88B, RGS10, HABP2, ACOT13, TXNL1, APEX1, ABT1, NAP1L4, RFTN1, TMEM214, ZFP62, GSTK1, IPO4, EPB41, PPP2R2A, RPAP3, ACTN1, H1-3, API5, SMARCA4, STK26, CD3G, DNM2, YY1, THEMIS, EXOC2, UIMC1, ACSF2, DOCK2, STAT3, ARPC5L, HDGF, DDX42, MPO, RANBP3, CD2AP, SERBP1, TIMM23, RPS14, WTAP, ADK, BCAP31, RPL27, MRPS23, INTS12, ABRAXAS2, FASTKD4, FLOT1, PRPF6, COL6A1, DNAJA3, TLN1, RPLP0, ATP6V1A, LSM2, USP14, RPL29, APRT, OTUB1, CBR1, CAPZA2, MCCC2, GCN1, CTCF, PSMD12, LAMTOR3, SDAD1, ARHGEF1, SPACA5, CTPS2, GBP1, H1-0, EIF3E, MYL12B, GNL2, VCPIP1, SEPHS2, EEF1B2, BAK1, EML4, SNRPG, PSMD6, EIF5B, HNRNPLL, STK17B, KHDRBS1, HIBADH, SRSF10, RPS19, MRPS31, PEPD, PTPRZ1, TNIK, PAPOLA, ATP6V1E1, ARID5A, CSRP1, IK, PPOX, EDC4, RPL23, ITGA3, MPZ, CACYBP, FYB1, NFATC3, COPG1, CCDC127, EXOSC2, ARFGAP1, WDR43, RAB8A, PSMA4, TPM3, HNRNPR, GCA, ZC3H4, PAFAH1B1, PNO1, CRNKL1, NDUFV2, DGKA, SFXN2, ATP5F1B, SNRNP200, SRSF2, VPS4A, EIF3I, PRPF8, SEC11A, PTGES3, AGAP2, MT-ND5, HNRNPM, HNRNPA1, NAA35, CASP8, HSPB1, SURF6, PPP2R1B, BRI3BP, G3BP1, CPT1A, NDUFA10, GLYR1, SMNDC1, CWF19L2, RPS15A, ANXA2, FH, PDLIM2, RPL31, SP4, AP2A2, UTP3, DNAJA1, FTSJ3, TGM3, YWHAB, RAB1B, H2AZ1, HSPA5, TMCO1, BCKDHB, PTCD2, SLC4A1AP, RPS20, ATP2A3, FERMT3, UNC45A, SATB1, RAB14, CFDP1, SBDS, CORO7, RPS3A, GIT2, SDR39U1, RBMXL1, ATP5F1D, ZNF512, RBM15, PARP3, PHF5A, RPL35A, RPS5, DHX35, FYRD1, ARPC5, PPP1R10, LAP3, MDH1, EDF1, DDX5, HNRNPC, RPL34, WASF2, LDHB, MED19, PRKCA, ZNF652, RPS27L, EP400, UNC13D, HP1BP3, MYLK, MT-CO2, TUBG1, SLC12A7, USP9X, RPS3, AHNAK, EIF5A, ATP5ME, HCLS1, MATR3, SYNE3, ADCK1, PPIB, EBP, RPL36A, TRRAP, MCCC1, ING5, CBX4, KDELR3, INTS2, TRA, BZW1, ARHGAP45, ACO2, TSR1, GOLGB1, PRKACA, MSRB2, ARHGEF6, AAK1, LY9, PSMC4, ARRB1, DNPEP, PPA2, EXOSC5, POLR2B, DPM1, MRPL24, HDLBP, SRP68, PSMB3, HELZ2, MRPL58, MBP, AGA, MRPL33, ELOB, RCOR1, DNAJB1, PFKP, RDX, PLIN3, TOP2B, DOCK8, RBM22, RNF20, ENO3, RBM7, CA2, STAT6, RANBP2, PREB, CCT6A, SF3A1, HP, H1-4, SEC61A1, SCAMP3, NUP155, MRPS30, ESD, ARGLU1, ADH5, CUL5, U2AF1, RPL13, HNRNPDL, RP9, TUBGCP6, CDC42, POLR2A, MT-CO1, RPS29, NUTF2, INTS4, IKBKB, LIG3, ACAD10, SNAP29, PDHB, CDKN2AIP, MRPS9, IPO5, LSM6, NELFB, GIMAP7, FARSA, PPP2R5A, FGG, THRAP3, CBX5, CDS2, RPA1, SDHB, RPL9, STK24, TXNRD3, ALDH3A2, RAP1B, COL3A1, HSPE1, ARHGDIA, BRD8, HSD17B8, HSPA1B, IPO9, CAPZA1, ILF2, CPSF1, INPP5D, OTULIN, DEF6, PTBP3, MBD3, TBP, MRPL11, INO80B, LBR, GABPA, RPS26, CIRBP, SAMD1, DDX46, XPO1, RPL38, RPS10, TAGLN2, AFG3L2, UBA1, CRTC2, SRSF3, PHC2, PSMA3, CTSZ, CAT, FUS, WHR1, NUMB, BLMH, INO80, AP2B1, CCT5, TMEM43, RPS11, DMBT1, RPL12, CHCHD3, SLC25A51, HTATSF1, DCPS, STRN, LONP1, ACLY, REPS1, DCTN2, DLST, HMGA1, SMARCA5, AARS1, SSR4, NDUFS2, GBP7, MYBBP1A, VWA5A, SYMPK, CHMP2B, SH3BP1, NUP160, SOD2, PXMP4, WBP11, PRPF3, CHTF8, CBL, XPO6, LANCL1, GPATCH1, PRKAG1, PCK2, AKAP10, TFG, RARS1, ACTR3, SNRPD3, FUBP1, NUMA1, MAT2A, PSMA6, SF3B2, H4C1, ROCK1, TAP2, AKAP8, SUPT7L, PSMB6, CFL1, ACTB, PRKCD, TECR, ATP6V1H, TMLHE, YWHAQ, ATP5PO, SSRP1, WDR5, HADH, CAND2, HNRNPA0, GAB3, LSP1, TMEM126A, MAGOH, ALDH9A1, NUP214, MAPK1, SH3KBP1, HSD17B4, PPP2R1A, FCF1, RAB1A, H2BC14, RBMX, DPYSL2, RRP12, SERPINB2, CWC25, RPN1, RAC2, USP39, ADA, NOP9, CYC1, CARD11, LRPPRC, GPX1, TFPT, CDIPT, HDAC2, AP2M1, CDC23, MRPL45, KAT5, PSMD4, RAP2B, YWHAG, VEZF1, PSMA7, GLIPR2, VARS1, PRKCSH, SFPQ, NANS, INTS6L, TRIM21, MSN, ABCF1, LPXN, EEA1, VAPA, IPO7, PGD, MYH1, TAP1, CEP152, CSK, ABCA12, STK10, ZNF22, TNPO3, TCERG1, TFAM, CPSF7, EXOSC7, PACSIN2, DHCR7, NUP93, SLIRP, MACF1, SNX6, DDOST, ACTR1A, ZC3H15, CTNNB1, RPS19BP1, GAR1, PSMA2, SNRPA, VPS4B, PSMD14, WDR1, COXFA4, ARPC2, FKBP4, ITGAL, CARD19, EXOC8, TMED2, H1-2, CAP1, PSMA1, H2AC20, NDUFS7, GLS, CBR4, PURA, DARS1, DERL1, BPIFB4, ACOX3, ALDH1B1, EEF2, AIFM1, ANXA5, VCP, HDAC5, SNRPB2, TUBB, BCKDK, EVL, CAPG, XAB2, MECP2, ECPAS, ATP6V1C1, PDCD6, TNPO2, C3, LEF1, PEX16, COG1, ALDH18A1, SKAP1, SHMT1, RHOG, PCNP, BBX, GNAI2, FKBP1A, DMKN, HNRNPH1, PUM3, AUH, MT-ND1, MON2, RPL27A, DDX23, CPSF4, SNRNP40, HSP90B1, SMPD2, BTAF1, ARMC6, TALDO1, PDLIM1, AGO2, RPL24, SPTY2D1, HSPA8, ZC3H18, PGM2, DPP4, ATP5PD, PTPN6, RPS2, NDUFA12, HSPD1, COX7C, MTHFD1, SLC25A11, RPS4X, HNRNPUL1, DHX9, SON, YARS2, XPO5, FMNL1, TAF5, MMS19, PDXP, ACADVL, EIF4A2, TSFM, ESYT1, PCCA, NOP58, ACACA, REXO4, LYAR, CDK17, TRAT1, SP2, SUMO2, DUS3L, SF3B6, TPP2, TAPBP, VAPB, EZR, RASAL3, SLC25A12, PRMT1, AGK, NOP56, CRLF3, KPNA4, EIF2A, ZNF592, IDH3B, ARHGAP9, SLC25A1, UACA, RAVER1, ECHS1, PRPF4, UQCRC1, SF3B3, TUBGCP2, PDIA3, EXOC6, WIPI2, WDR26, ACADSB, INTS5, RPL7, PCCB, TCIRG1, TAF9, ATG3, OPA3, EIF3B, EEF1D, NOP16, BAZ1B, ACADL, ABCB7, SH3GL1, HADHA, HNRNPK, PPP4R3A, IVD, DGKZ, NSFL1C, PTPRC, MIPEP, PGAM1, THUMPD1, CNBP, JAK1, ZSCAN20, LNPEP, PCID2, EXOC4, CGGBP1, PMPCA, FARSB, RANGAP1, SCP2, MTMR1, SETD3, MTHFD1L, PTBP1, AP1G1, CCT8, PSMC1, TTC38, ADNP, PSMD2, LGALS3, SMC3, ERAL1, AKAP6, IMPA1, MTOR, MAPRE1, HACD2, STIM1, GIMAP4, PCBP2, TAB1, PFAS, OXCT1, NDUFA9, RBM10, SCML4, HSD17B11, BDKRB2, TUBA4A, CLINT1, CSE1L, DDX55, ITIH2, TBC1D10C, SMCHD1, RAB7A, AQP5, KRIT1, GOLGA4, PRPSAP2, FEN1, LLPH, NUP188, RPL8, MYH9, RPL26, CAPN2, SNRPD1, WAPL, XRN1, HADHB, IDH1, MRPS16, ACAD9, KCNAB2, SLC25A5, UFL1, RBM3, LCP2, TTR, GLO1, GTPBP4, EIF3C, RPS24, RPS6KA5, NOB1, KPNB1, RASIP1, UBTF, PTPN2, RPS8, PACS1, GTF2A2, MOB4, CAD, SRRM2, PDCD10, ACTL6A, ATP5MK, CMAS, VIM, ACOT9, AP3B1, ATP6V1B1, EPRS1, GSS, AKR1B1, BRAT1, RPL10, HGS, TMEM71, OTULINL, EIF6, PRDX4, CNP, EPSTI1, MSANTD2, PNN, PSMB2, PRDX3, PCYT2, TPRG1L, GART, CRIP1, WIPF1, CYFIP2, DIDO1, NDUFA3, YTHDC1, EEF1G, TFIP11, NPM1, GSDMA, PSMB10, FLNA, NUDT16L1, AQP1, CAMK2B, TMEM97, CNOT9, EIF2S2, LYRM4, SVIL, SLC25A4, AGO4, PDCD4, SNRPA1, MRPS5, BDH1, CDSN, ARF4, NSUN5, ITPR1, BABAM2, H3C2, MRPS27, CCT4, TNPO1, NME3, NONO, DVL2, NUP205, MRPL3, MCM4, ZC3HAV1, SET, TUFM, MACROH2A1, RTF1, DDX6, PDHX, KDM1A, TMED9, FXR1, ZMYND8, BCAP29, PAICS, SF3A2, SNAPC1, SRSF6, AGPAT3, CAST, PTPN7, EEFSEC, ACYP1, PTPN11, PKP1, SFXN1, ZNF740, CD6, DDX52, ITGB2, DMAC2L, ADO, NUP88, TPI1, PMM2, H2AC4, DDT, HEXB, DSP, FXYD5, WDR11, ERCC4, VRK1, NDUFA5, CLCC1, MED14, ATP5F1E, ANXA11, HEATR1, HMGB1, ZCCHC17, RALY, HARS1, PRKAR1A, PEBP1, CKAP5, U2SURP, LCK, PSMB4, PSMD7, PC, TMPPE, AP2S1, RTCB, FRG1, SUGP1, FDXR, NDUFS3, RPL4, TRIM23, SLC25A20, SEC22B, UMPS, ANAPC1, SEC23B, RPL10A, INO80C, WBP2, CORO1B, COPB1, CCDC25, SFN, COPS2, HSP90AB1, PML, NRF1, PPWD1, FAM91A1, PTK2B, BIN2, POF1B, NDUFV1, IPO8, ELF2, FAAH, GFM2, CHMP1A, KHSRP, PSMD3, CHD4, MTREX, DNM1L, RPS16, NAT10, AIMP1, ADD1, DDX39B, GNB1, TPT1, BCL2L13, HEXA, H2AC21, RPL14, TMX1, ETFA, GOT1, BABAM1, EIF5, DNAJA2, PAK1IP1, ACAD8, RAB11B, YES1, CHD3, EIF2S1, CBX3, CELSR2, NDUFS8, TIMM44, PYHIN1, TES, SGPL1, BUD31, EEF1A1, DNAJC19, RBM26, ESYT2, MRPS15, PDLIM5, UBR4, RPRD1B, RPA2, RFC4, PSMD13, ZNF593, CTSD, BPGM, CUL2, ARHGAP27, PPIL2, SLC75A1, DBNL, RPL18A, DHX15, TSN, SMU1, VAV1, SPTBN1, NMI, RPUSD4, EIF3M, MLYCD, COX4I1, NSF, PIDD1, GGH, SEC31A, SPTB, CPSF2, MTPAP, RNF40, STAT5B, KLB, RPL19, PPME1, LAMP1, HNRNPUL2, TPR, RNF213, AQR, ATL3, APOOL, ING1, VPS35, CRK, SIPA1, PCMT1, RASSF5, PITPNM1, RPS27A, CANX, TRMT10C, TRIM28, POR, MAN1A1, B2M, CNN2, DDX39A, CSTF2, FIP1L1, ADD3, POLR2C, SEC24B, PARK7, EXOC1, CTSK, PURB, TMOD3, SLC25A24, HLCS, CHMP2A, SNU13, ISG15, RRAS2, NOP2, DMAP1, ACAA2, SLX9, UBA52, COG8, CCAR2, HAL, GBF1, LENG1, RAN, BCAT2, DDX41, PITPNA, CASP14, MBOAT7, ACTR8, NASP, RPL37A, NUCLEOLIN, TMEM33, LASP1, ATP5F1A, MRPL14, RPS7, TXN, ELAVL1, CD247, DNMT1, LIMS1, COPA, TBCB, ARAF, PPP1R7, ATIC, ST13, USP24, TTC14, GLTP, RPS15, NDUFA6, PRDX5, SLX1B, CLIC1, FAM76B, PPP4R2, STING1, TLR8, TOMM20, NUCKS1, TWF2, DIMT1, VPS25, HCFC1, ZBTB33, SAMM50, AP1B1, HNRNPAB, SLTM, AGFG1, CRTC3, H1-5, PHGDH, CTU1, ARMC8, PTPA, IKBKG, IKZF1, PSMC5, HDGFL2, GATAD2A, TOMM70, SUCLG1, SPR, RPL7A, QDPR, SRSF5, NIPBL, PSMB7, CAPZB, KARS1, LYPLA2, ARID1A, ANP32B, ZC3H11A, ZAP70, THOC2, KIF5B, ELOA, MSH6, PRDX1, SRSF1, OTUD6A, CDT1, DRAP1, ARPC4, UQCR10, DFFA, ATP1A1, NAXE, SART3, ZNF281, STOML2, PSME2, VPS29, NUP153, IST1, SYNCRIP, SRRT, FRYL, CARD10, RFC3, PTGR3, DAZAP1, ILKAP, GSN, DDX49, PUS1, IQGAP1, RPL22, PLAA, SLC4A1, CNOT2
